Paper: PMC5234849
Gene lists read by software from the paper's tables and supplementary files (Rummagene). Names were converted to human gene symbols, whatever the organism studied; row order is not kept.

Column: ppat.1006120.s011.docx-0-Unnamed_0
Caption: by using Neon Transfection System (Invitrogen). Target sequences of each shRNA are shown in **S1 Table**  Oligonucleotide sequences.Primers and shRNA target sequences used in this study are shown.(DOCX)  Click here for additional data file
Genes (6): BTLA, CD28, ICOS, LAIR1, TIGIT, TNFRSF4
